Paper: PMC4580618
Source: Rummagene, which extracts columns of genes from supplementary tables. Genes are given as human symbols even where the study used another organism, and not in the table's order.

Column: pone.0137644.s021.xlsx-Sheet1-Upstream_regulators
Caption: of the analysis of up-stream regulators among the DEG during differentiation are available in **S6 File**  Complete results of the ups-stream regulators of DEG.The most relevant up-stream regulators of DEG in each MSC type during adipogenic and osteogenic differentiation were uncovered using Ingenuity Pathway Analysis. Red and green shade denote up-stream regulator deemed to be activated and inhibited, respectively.(XLSX)  Click here for additional data file
Genes (815): GATA6, DSP, SOCS6, PSEN1, IL27, RUNX2, EGFR, NR3C2, ADA, SMARCD3, NGFR, TCF7L2, PPARD, CLCN5, EGF, MEMO1, TGFB2, CCL5, SASH1, HSD17B4, OGA, PRKCD, LIPE, ALDH1A2, HIPK2, PTPN6, IL17A, CEBPD, KLF5, PTHLH, PAX1, SPARC, SUMO3, IGF2BP1, OSM, PGR, SCGB1A1, NOS2, YWHAB, PIAS1, RBL1, RHOA, ESR2, NCOR2, ADORA2A, STAT5A, SOX2, MAPK9, GPX1, FZD8, SAMSN1, DNMT1, ATF4, STAT6, CHUK, MSTN, BMP2, TACR1, NAMPT, EGR2, IL2RA, CALR, GNAI2, NCOR1, CAT, IRAK1, CALCA, PRNP, GHRL, IL10, PPRC1, IL1B, EPAS1, RARG, FOXO3, PAF1, EGLN1, IL2, SIRT1, IRF6, NR1H4, HMGB1, IRS1, IFNA2, VAV1, IRF1, CD2, PRKCZ, HTATIP2, TLR4, NCOA2, DCN, SLC13A1, CD28, NR1H2, HDAC1, CDH11, FCGR2A, APOA1, JAG1, CDC42, FGF4, SHH, IL13, MAPKAPK2, TBX5, HOXA10, FBXW7, STK3, BMP6, TRAF6, ADRB2, PCGF2, PIK3CA, TSC22D3, BNIP3L, DPP4, CHRNA1, BID, HSD11B1, LIPG, SEMA7A, TP73, MAP2K4, SAT1, RASSF5, HNF4A, THRB, ANXA1, FOXA1, TICAM1, GAST, TFEB, SP3, TNFRSF18, SQSTM1, POU2F1, SREBF1, BRCA1, NOS3, SERPINF1, MRTFB, OLR1, NT5E, PIK3R1, FGF21, WNT4, IGFBP5, PIK3R2, IL37, GH1, GADD45A, HSF1, COL2A1, FADD, ARRB2, FCGR2B, GATA3, BCL2L11, MTOR, INHA, ABCB4, IL6, ACVRL1, TNFSF15, CYBA, MYOCD, ERBB3, CRYAB, PTGS2, PTX3, ITGA1, BDNF, COMMD1, PAX7, NKX2-3, ZNF217, TSLP, KLF15, MTA1, SPP1, BMP4, CEBPB, HAVCR2, PROC, AVP, CCN5, CDK9, FOXO4, SDCBP, TGFBR1, DOCK8, SRF, ATP2A2, IKBKB, FOXO1, MUC1, TNFSF10, SFTPD, MNT, EHHADH, NFKB1, IFNG, SNAI1, KRAS, MEF2C, MEOX2, IFNW1, MYD88, RETN, E2F4, PDLIM2, TAF4B, NTRK2, THBS1, NFATC1, SPRY2, THPO, TGFB3, HOXC6, SMAD4, CDKN2A, MMP2, AHR, MAP3K8, KCNJ11, GSK3B, IL6ST, CSF1R, DKK1, PLAU, IFRD1, CYP19A1, PECAM1, ADM, THBS4, IL17C, HSP90AA1, VGLL3, CREM, IRF7, PIN1, ETV5, RHO, CCL3, SMAD3, AGER, TIMP1, CCN2, NR4A2, NR4A3, CREB1, PRL, HSF2, IRF2, BCL6, DTX1, TNC, SRC, LAMC1, A2M, SPTLC2, NTN1, CFTR, AGT, GATA4, TGFB1, CD47, VTN, CDKN1A, GPC1, PLG, EOMES, CD38, NGF, PRKACA, TET2, SMAD7, SOCS3, ELANE, PF4, PTGER2, RUNX1, WNT3A, TRIM24, LGALS9, IL18, DDR1, ANGPT1, TNFSF11, RBPJ, OTX2, JUNB, ADRB3, PLAUR, ELAVL1, TLR8, REL, ADCYAP1, INHBB, NUPR1, PLK2, RTN4, HRAS, TFAP2C, SST, MST1, KLF4, NPPB, ELF4, FRMD6, MITF, MAP3K14, SCAP, CXCL8, ZBTB7B, NOG, KAT5, NPC1, WNT5A, RBM5, TP63, JAG2, F7, SP1, KDM5B, ITGB3, PSEN2, EIF4G2, PDX1, GCG, FOXA2, TNFRSF1A, NRAS, SOX4, SPHK1, HDAC2, FGF2, ARNT, HSPA9, ATF3, TFAP4, IGFBP2, EZH2, SATB1, RNASE2, SERPINE1, TWIST1, IRF3, PTH, PITX2, COL18A1, TARDBP, SMAD1, NOX4, ESRRA, ABCG1, NFE2L2, NRIP1, MYOD1, ARHGAP21, ETS2, SMAD2, IFNAR1, FGF1, XBP1, MAPK14, SYK, EP300, NR5A2, F2, TNFSF12, CCL11, TLR3, PPARG, MAPK8, CDH1, NFKBIB, UCP2, IKBKG, KMT2D, NOD2, IRF4, EIF2AK4, PTPN1, MAP2K1, JUND, KAT2B, FN1, AXL, PRKD1, INSIG2, TXN, STAT5B, APP, TANK, BRD4, CASP1, RARB, IL1R1, FOXM1, CAV1, CD5, ISG15, LRP1, TCF3, NEDD9, SMAD5, TFAP2A, IL15, ALOX12, SYVN1, VIP, MET, LGALS1, LIN28A, STAT1, IL11, CD200, GDF9, MAPK12, PTEN, AZGP1, PDGFC, LEP, BECN1, LPL, FOSL1, ATF6, F2R, INSR, MAPK11, SOD1, TLR5, BTG2, NFIX, HOXA9, PDGFB, PTPRJ, AKT2, NDRG1, GPER1, WWTR1, SKP2, RORC, ZBTB20, NFKB2, CR1L, SUMO2, TRPV4, FAS, STK11, ARHGDIG, NRG1, GAS6, FLI1, ANGPT2, IL12B, ID3, LIF, ALOX15, LEPR, ESR1, IKBKE, PIM1, MST1R, DDIT3, PTK2, SHC1, IGF1, ANXA7, SNCA, ARNT2, IGF1R, CD40, RET, NOTCH1, SMARCB1, GFI1, CSF3, TIRAP, LCK, CASP8, CREB3L1, ATP8A2, VIPR1, TGFA, ATIC, EGR1, GAPDH, SAV1, FST, CLEC7A, BAX, PNPLA2, GTF2I, TLR7, PML, SCARB1, ACOX1, KL, UHRF2, SOX11, FSHR, EP400, WT1, VHL, SNAI2, FLT1, IL1RN, REN, SLPI, BRD2, CXCR4, FGF10, ETS1, NR1I2, IL33, IL7, TP53, MED1, MYCN, CTLA4, ITGB2, SELENOS, CPT1C, RAC1, BCL2, RBCK1, CCND1, C5AR1, FSHB, MTPN, BTRC, IFNE, GCK, FZD5, CNR1, TRAF3, HIF3A, TYROBP, JUN, MAP2K3, EIF2AK3, PTPN11, ROCK2, MAPK7, GABBR1, RALA, NPR1, PLAT, SELPLG, HDAC4, GNA12, FMR1, CD44, MIF, CBX7, GNRH1, TXNIP, JAK2, LTBR, TNFRSF1B, GHR, MEF2A, RORA, NME1, SREBF2, CD9, PLIN5, CCR1, CRP, GIP, IFNK, APOC3, DICER1, ATP7B, EPO, IFIH1, APC, TGFBR2, RXRA, RASSF1, IL22, MYOC, CTNNB1, IL4, AKT1, CDX2, PPIF, CLDN7, ADIPOQ, HOXD10, KITLG, CSF2, USP18, SLC29A1, IFNL1, FBN1, CDKN1B, XDH, SPDEF, OXT, ERBB4, C3, TSC1, ITGB1, CD24, NODAL, CD80, FGF7, GDF2, MAPK1, NFKBIA, RBL2, STAT4, PKD1, TCF4, MSR1, RB1, STUB1, FGFR3, NLRP12, MAX, FASLG, ICAM1, BMP15, HBEGF, NR4A1, TGM2, CCR5, SCD, PRKRA, LGALS3, CNTF, PIK3CG, HOXA7, MMP9, MRTFA, INS, HMOX1, PPARGC1B, CD14, SERTAD2, SELP, FGF8, HLX, IL5, MYOG, SOAT1, STAT3, NFYA, EDN1, GRB2, FAAH, RIPK2, ZAP70, LTA, PAK1, F10, TNFSF13B, C5, CASP3, CD40LG, PPARA, PTTG1, LCN2, TLR2, JARID2, EHF, CAMP, TNF, HDAC6, BCL2L1, ITGAV, SIRT3, POMC, STAT2, NR1H3, WWC1, PRDM1, NPPA, BCL3, TNFRSF11A, MAP3K7, MAF, PRKCE, DNMT3B, IRS2, SOCS1, UBE2I, TSC2, ALB, ABCC8, CXCL10, TNFRSF9, EDN3, DUSP1, RELB, FOSB, SMARCA4, KLF2, INSIG1, IRAK4, EBI3, F3, IL25, E2F3, KNG1, AR, SIM1, CTSB, MERTK, FHL2, HAND2, IFNB1, NFATC2, NPM1, IHH, NCOA3, PRKCB, KLF9, TWIST2, ITGA2, GATA1, PPARGC1A, F2RL1, CSF1, CREBBP, HIF1A, NR0B2, FOXL2, MAPK3, FGFR1, FLT3LG, NEUROG1, PRKCA, AGTR2, SMARCE1, USF1, SKIL, ATF2, BMP7, CEBPA, MAP3K1, APOE, IRF8, TREM1, LYN, VEGFA, PGF, NR3C1, MYBL2, AXIN1, AIMP1, CELF1, HGF, TCF7, S100A6, TLR9, MYC, TRG, RELA, ABL1, GLI1, IGFBP7, ERBB2, VIM, IFI16, YY1, AMH, IL1A, POR, HIC1, GRP, ERG, GDNF, INHBA, GJA1, CIP2A, CCR2, BGN, CYP51A1, ATG7, FOS, AGTR1, HSPD1, ID2, GPI, EIF2AK2, WNT1, RARRES2, WWOX, CXCR3, MBTPS1, DEK, IGF2, TAF4, CCN1, SFTPA1, RAF1, NANOG, TRADD, CIITA, ADORA2B, YAP1, IL6R, IGFBP3, E2F1, FASN, FGFR2, HTT, TRIB3, TBK1, APOA4

Column: pone.0137644.s025.xlsx-Upstream_regulators_by_cluster-Upstream_regulators
Caption: each cluster (i.e., identification of the enrichment of putative upstream TFs, Table 1 and **S10 File**)  Transcription factors with significant overlap with the genes in clusters.The Excel file contains one sheet with the results of the transcription factor analysis in each cluster performed using Ingenuity Pathway Analysis.(XLSX)  Click here for additional data file
Genes (1497): CPEB1, CNTF, FOXO3, FAS, ITGA6, CTDNEP1, NDRG1, SREBF2, LRP1, QRFP, CSF2, IL16, F10, CTF1, RET, CDX1, NFKB2, GCNT1, SYNCRIP, RNF216, IFNAR1, PRDM16, NOX4, RAN, ARHGDIA, REL, EIF2AK3, MERTK, AXL, TAPBP, GMNN, PIAS4, HIPK2, EPCAM, CCL3, CD2AP, PIK3R2, TG, YBX1, SRF, SPTBN1, HIF3A, CAMTA2, PGLYRP3, CNBP, GCH1, F2RL1, CASK, LAMA1, ABRA, KMT2E, PYCARD, ZNF665, RGS3, BSCL2, CDC73, MTCH2, CHGB, AVPR1A, LYN, H2AX, FLI1, F2R, BPIFA1, MAPK14, RXRB, URGCP, MESP2, STAT6, TAC4, MAPK3, ELAVL1, KAT6A, IL1RN, CD36, HOXC9, NACA, PRKG2, ETV6, IMPACT, SMPD3, RHOJ, CD14, LIF, ZBTB14, LDLR, TRAPPC9, PGLYRP1, STRAP, RARB, SKIC8, KLF4, HOXA9, FBXO31, BRCA1, HRAS, MAOA, TLR8, HSPB6, MEDAG, NUMBL, BCKDHA, SELL, IL27RA, IL1B, ACVRL1, SMC3, PES1, MIF, MYOD1, TRIM24, CCN1, DSPP, FASN, SRC, PDCD6, RUVBL1, MYOG, NCOR1, NSD2, TOR2A, IFIT2, NEDD9, ECE1, CHRM4, UBN1, GRB10, HIPK1, PPP1R1B, ADCYAP1, FRMD6, DOK1, CDX2, GDF5, ZNF91, CAV1, IL6ST, KRAS, GDF9, LY86, DSP, DNAJC3, ZNF384, TNFRSF1A, GPR132, MYB, FGFR2, TCF4, GHR, CFH, PRL, MYD88, UCN, CYBA, DAB2, HNRNPAB, PINK1, ITGB4, AFP, PPP1CA, XAF1, IGF1, CREB3L1, TAF12, IDH1, GLI1, FOXO1, SERTAD2, VTCN1, PRKCG, PRMT1, AIMP1, ADRA1B, UCP2, GTF2F1, MAPK7, RPRD1B, DUSP16, NEDD4, MAPK1, TRAM2, KLF8, TNFRSF6B, FGF18, AURKAIP1, CDK5R1, EPOR, TFAP2C, PLPP3, IRF4, TNKS, DVL3, YWHAZ, NFKBIA, SPRED2, ERBB3, LGMN, KLF13, DAB2IP, TAF6, KLHL2, PLAT, RNF2, ARHGEF17, ZDHHC2, CUX1, TDG, EFEMP2, CD244, KCNJ11, CIP2A, PIM3, IFI16, ESR2, PPARGC1A, PGLYRP4, TIRAP, EPAS1, LOXL2, API5, HOXC8, SIRT3, IL19, LGI1, MYBL2, PPARA, SERPINA3, CD2, CHRM2, SERPINA12, RIDA, ARTN, CCR5, RPTOR, S1PR3, CREM, RGL2, SBDS, CCND2, AGA, RFXAP, SLC27A1, FABP5, S100A4, UBE2V1, MED15, NTRK2, MAPK8, APP, FGFR1, RPSA, EEF1D, GNG13, ARHGEF11, GAS6, BAD, GRM5, LGALS3, ALOX5, NPAT, BCL2A1, MECOM, MEF2C, TAC1, SLC2A1, FRAT1, PTH1R, SOX3, BHLHA15, NPS, MBD3, TNFAIP3, TNC, S1PR2, CD55, CETP, TACR1, SMAD5, ERBB4, GIP, PTX3, SOX9, CSDE1, SULF2, HSPB1, MVP, PDCD1LG2, TAB2, APOC1, DPY30, ISX, PSMC4, CXCL16, KMT2A, TRIM17, FCER1G, PCBP2, IL6, IGF2, MED25, HDAC2, TEF, TSC22D1, GRHL2, RAC1, PLCL2, ACOT11, ISL1, CXCL3, AZI2, AFF1, PRDX2, WNT3, SMARCD3, PTGIR, RNF187, HSD11B2, KCNK2, HUWE1, ADORA2A, VTN, DDB2, NLRC5, EGFR, TAP1, TMPRSS2, CD27, GPS1, PKD2, LIMS2, TNFRSF18, HOXC6, VIPR2, CRIPTO, F3, GHRHR, FUT7, OSBPL8, SFRP5, TRADD, MAP3K7, DRD3, PRRX1, STAMBP, CR1L, GNAS, ZIC2, MAF, SOD2, KLB, NOX1, AKT2, CDK6, CYP51A1, GALNT6, ITGAX, MXI1, KHSRP, LCK, MSR1, PPRC1, IL22, LIN7C, RAMP3, DISC1, ADAMTS5, ELF3, MPL, MYC, LARP1, SMAD7, DKK1, ZNF467, SSH2, PTK2, CDH13, GIMAP1-GIMAP5, CORIN, CDK2AP1, CD40, NKX3-2, ARFGEF2, LOXL1, TNFRSF11A, KLRD1, EIF4H, SMPD2, HIVEP2, COL2A1, TLE1, NAA10, CD7, FOS, JAG2, OLFM4, ZNF708, RPS14, PDGFB, PAX6, TBK1, SOD1, PIAS1, APOA4, JAG1, FHL2, ALPL, POU2F2, ZNF528, HMOX2, GTF2IRD1, S100P, TICAM1, ACKR1, YBX3, ZNF202, APOA1, NTRK1, EFNA1, ITGA3, PTPN2, GCG, CSNK2A2, BCL11B, HSD11B1, BMP7, NTF3, TP63, GATA2, PAGR1, YAP1, CAMK2G, HDAC1, PRKCI, ATF3, CXCR6, AKR1C3, ADCY5, EGR1, FGA, TIMP3, XIAP, BACH1, PARP1, CD47, CIDEC, MST1R, MMP14, EIF4EBP2, SULF1, NUCLEOLIN, RGS2, RYR3, MLXIP, SRPK2, UHRF2, POU6F1, TRPV1, MXD1, NFKB1, PTGS2, PSMB8, AKNA, IGFBP7, ERCC4, PMAIP1, UNC5B, BAK1, SENP1, MTG1, FTMT, MEF2A, CAT, PTTG1, NSMCE3, LRRK2, EOMES, C5AR2, ITGB3, FCER2, NRIP1, HIF1AN, ITPR2, ELK1, GPR68, TLR10, PGR, NR0B2, FGF1, SFTPD, PRTN3, CHUK, ITGA1, FCMR, CX3CL1, CD180, EPO, RBP4, HES1, CARD8, LPIN1, PDE3A, HMGB2, TGFB1, HSPB8, MAP2K3, PTPN11, MAP2K2, ADAM9, PGK1, PRNP, P2RY1, PPP2CA, PSMD6, IL17RA, NCOA1, MKX, RAMP1, IL12RB2, SOX2, FERMT2, PDIA3, XPO1, ADM, TOB1, TRAF3, ACOX1, TNF, ITCH, MC1R, ACLY, SH2D1A, EGR3, CCK, SFRP4, TCF3, FGF2, MYCN, EDN1, LPAR1, CPE, PLD1, LPA, GPI, HSP90AB1, HOXB3, ZDHHC7, E2F5, OXT, USP9X, PPP1R3C, PURB, ANXA1, ZBTB7A, ASXL1, CYP2E1, CD53, SELE, UGCG, SEMA5A, PFN1, FGF9, ACVR2A, IL23A, VEZF1, ITGAV, TRIB2, MAP2K5, LGALS3BP, CCL3L3, ARNT, HACE1, COMMD1, PCSK1, CCNDBP1, C5, APOE, TGFB3, PSMA2, CEBPZ, LAMP2, EIF5A, MOS, SHH, MST1, USP22, PTPN22, IRS1, STAT3, NR1H2, CPT1C, MTA1, FOXG1, LCN2, IL32, ADRA1D, CCNB1, CHRM1, WNT1, TBPL1, PECAM1, ABHD5, FLNA, AHR, ADAM15, GAL3ST1, CMKLR1, LGR4, SP3, IL27, PAX4, CREB1, CD28, SLC16A3, GNRH1, CCL20, CSF3, LGALS9B, ZNF281, ZIC1, ASPN, HDAC4, PARG, CA9, TEAD4, ACTA2, B4GALNT1, IL31, RYBP, ELK4, MED26, DGKH, FBXO4, NEU3, RAD23B, ZNF429, IL9R, IL18BP, ELOC, SLC25A4, LRRC8C, IKBKB, GLIS2, CTDSP1, ADRA1A, NTN4, CDKN2A, PIK3CA, BLVRA, DRD4, APEX1, RHOA, GFI1, NRG1, MRTFA, HDAC3, ENPP1, PTEN, AKAP12, NPPA, MGAT5, E2F4, CAPNS1, PUF60, DCN, NOTCH1, MTOR, CCM2, TXNDC5, TFF3, IL4, S100A8, RAG2, PRKAA1, HSPD1, NCOA5, MMP1, GRK5, CTSG, CNR2, GHRL, PIM2, CYSLTR2, EMP2, AGO2, JAK2, PSEN1, PPM1D, EIF2AK1, IFRD1, BDNF, RHO, SLC20A2, YY1AP1, CMA1, HNF4A, EP300, MYOC, IL2RB, DHCR24, CTR9, PRDM2, GPSM3, ACP1, VEGFA, BRAF, PRKRA, KLF9, PTGER1, MCF2L, ACAN, ACVR1C, DICER1, HES6, IL17C, SPRY4, WTIP, TLR7, IKZF3, NOD1, IL33R, CIITA, DCX, ENC1, MKNK2, NR4A2, ACTB, PRKG1, CD82, HAVCR2, OAZ1, MBP, INHBA, IGFBP3, IVNS1ABP, SUPT16H, OSM, YWHAB, CDKN1C, S100A1, CCNA2, ATXN2, CUL3, GSTK1, CSTB, RORC, SPHK1, LEPR, SH2B2, FABP4, SPOP, ENTPD1, HOXD10, JAM2, ARHGEF1, VIP, CDK1, RNF7, DRD2, IL3, NUDT2, DIDO1, ADGRG1, NLRP3, CD40LG, EN1, STAT1, FAAH, KDM1A, UCN2, NFATC3, ABL1, WNT2, TFPI, IBSP, SDHA, CEBPA, DDR1, RBMS3, CSF1, PARK7, STAT5A, KLF15, TIAM1, CCL25, AGT, H1-2, RELB, GATA5, MET, E2F1, ACVR1, GPR183, NFATC1, ERAP1, EIF2AK2, ADRB3, CASP1, FGF3, TAF4B, ERG, MADD, GLI3, FBLN2, AKT1, ATF2, KRT14, NR1I2, SENP2, NFE2L2, ACTN4, DROSHA, TPM2, NEUROG3, CAV2, APAF1, AIFM1, PRKCE, PALLD, NFKBIZ, CSF2RB, ABCC8, CD24, ZBTB16, CFL1, IDH2, SYNPO, MUC4, RPS6KB1, AXIN1, TXNIP, PREX1, RLIM, TGFBR1, MLX, CISD1, AVP, CTSS, CARD9, UBTF, GPX1, DNMT3B, NCAM1, USF1, KIFAP3, CFLAR, TIMP4, AGTR1, WNT7A, GLO1, SLC11A1, EIF2B1, FGF19, WNT5B, PTPRU, LILRB4, CTCF, TGIF1, HPSE, FZD1, C1QL4, PLN, RAB7A, IRF6, SSPN, CD9, ATP8A2, RASSF1, SNCA, FOXF1, WT1, HSF4, HBEGF, IFNA4, STK11, CYP19A1, PRDX4, LEP, ACVR1B, SLAMF6, ZNF746, SMAD3, CCL2, SELENOS, PTHLH, HTT, NUCB2, F2, RIPK3, FZD8, RUNX2, RPS6KA2, APBA3, SCGB1A1, NR3C1, NRXN1, CLEC7A, MGAT3, E2F2, TFAP2A, MAP2K1, PLA2G6, KDM5B, AGRP, NLRC4, CALCB, UXT, AGTR2, SYK, SFTPA1, CFTR, FMOD, PPP1R3A, MEN1, TWIST1, TIMP1, TBP, NQO1, PDE4B, RIPK2, VCL, RBL1, AP2A1, PIK3R1, HMOX1, IARS1, PARM1, HOXB8, TIMP2, SERPINF1, ESR1, CASP4, TP53, CYP2C9, CRHR2, MAPK9, NCOR2, IPMK, PAF1, XBP1, FKBP4, IL25, CLDN7, BAG4, CCR2, IL9, HMGB1, S100A6, SIRT1, PSMD10, PRLR, GTF2I, CIDEA, COL1A1, SOAT1, STAT4, NKX2-3, WBP1, RND2, HOXA13, P2RY6, COL18A1, CALCRL, SMAD4, ITGB1, CEBPD, AIM2, MMP7, ERN1, KAT5, RUNX1T1, STAT5B, MZB1, EFEMP1, EBF1, NRP2, NF2, TARDBP, IGF2BP2, NFE2L1, AMELX, DDX20, PARP2, LTA, SMARCB1, WASF1, PELI1, ITGA7, TGFB2, SIN3A, HSPB2, TRPV5, AKR1B1, GAST, NFYA, CCR1, RAD21, ICAM1, GSK3B, SMAD1, WWTR1, SRSF2, BAG6, SOX6, RXRG, FGFR4, CTSC, DDX4, FN1, TYRO3, LTF, KRT5, IL2RG, CXCL8, MLXIPL, GSTP1, MYCT1, ARHGAP26, ITGA5, FGF21, TSC22D3, PAX5, SREBF1, ITGA9, GRP, HP, CNP, AREG, CXCL5, INS, YES1, ADIPOQ, TRIB1, TACSTD2, MTUS1, CTNNBIP1, RFX1, HNRNPC, MEF2D, CSHL1, IL11, GPS2, HBB, TLR2, PGF, GLIPR2, MNT, SFTPA2, CCL11, DNAJA3, BMP4, VRK1, CCND3, EPHX2, ARHGEF12, PSMD14, TRRAP, NAB1, SERPINH1, RAB4A, DOT1L, AKAP13, CD276, TBC1D4, UBR2, NFYB, SLC27A4, PTGES, NRL, B4GALT1, TP73, ZC3HAV1, EIF3A, RARRES2, JUNB, TLR9, ABCB7, DSG2, GTF2E1, IPO9, GPC3, FOXC1, CXCL10, STAG1, RPA1, KLF5, CBX2, E4F1, AGTRAP, FRAT2, CSNK2A1, DUSP2, NFATC2, IGF1R, S100A10, S100B, NCSTN, IFI30, IL7R, ZYX, COCH, PPP1R14B, COLQ, ZBTB20, ATG7, FGF4, DDX25, CBX8, SMURF2, GTF2H4, TAF9, RXRA, TEC, NPR1, SH2D1B, NR2F6, DOK2, C1QA, CAST, CBX4, ELK3, SALL1, CBL, THPO, KISS1, JUN, NOG, SLC9A1, CDK8, ADRM1, TSC2, CLU, BMPR1B, PROK1, ID1, SMARCD1, VIPR1, RASA1, HPRT1, HLA-G, ARAF, CASP3, TRIM28, TRB, EPHB1, SMO, CD83, FYN, PHF10, S1PR1, F2RL3, LIPE, P2RX7, PPARD, CASP9, CEBPB, ZNF43, CD274, GNAI2, RUVBL2, COP1, LMO4, BCL6, ATF5, ALB, SIGIRR, ICOS, LITAF, TMEM123, JDP2, CALCA, TP53BP2, ANKH, CRY1, ANXA2, DAZL, CACNA1C, TNFSF14, NGFR, IAPP, HSPA5, SCP2, IL18R1, SPP1, DAZ2, MAD2L2, KIT, FBXO25, AIF1, PIK3CG, DUSP4, CLDN2, SRFBP1, GDNF, FZD5, IGF2R, ANXA7, SPRY2, CHRNE, EHF, HNRNPK, BNIP3L, MOV10L1, CCN2, VCP, ELAVL4, PDGFD, HDAC9, IFNG, HEPH, PTAFR, SASH3, GSTZ1, EMD, CES1, TSC1, HHEX, ATG5, EFNA5, PPP2R5A, NR4A3, DNMT1, NDRG2, NFIX, MUC1, HLA-A, GFPT1, MEFV, BCL6B, CYP1A1, LPAR2, IRF1, NOS2, IL17F, TARBP2, PTGS1, IL10, PPIG, SOX1, N4BP1, SH2B3, IL17A, RASSF5, TNFSF13B, DHX9, SRY, NR4A1, ALOX15, MELK, IRAK4, PPARG, CTSE, MSX2, ADM2, ADORA2B, FGF14, CCL22, ADIPOR1, THBS1, INPP5K, PRKCD, CSF1R, CLDN1, FZD2, ETV5, IL6R, KISS1R, MB, ATF4, RING1, KIF3A, GNA15, UTS2, ADA, MAPK12, ENPP2, C6, SCNN1B, DGAT1, PRDX1, TRPV4, FLT3, GPC1, THRB, CCL4, VAV2, MAPKAPK5, CTSV, PTPN13, CARTPT, KCNJ12, GJA1, HPS1, MACROH2A1, IFNGR2, AATF, CD8A, ACOT8, PPP3CA, NPPC, RDH11, STUB1, ERBB2, CKLF, C1QTNF12, SP1, SMARCA4, ETS1, GNA13, TNFSF4, LRPAP1, SIRT6, PBX2, HDAC10, BTG2, CD19, CD4, SAMSN1, PRKCA, LDB1, PIM1, RALA, CHRNA7, TCF7L2, RRAD, C5AR1, DTX1, MYBL1, SCARB1, GATA6, RBCK1, MAP2K7, BRINP1, HLX, IL18, FOXC2, MAP2K4, CXCR3, ATG16L1, CAMP, GREM1, TNFSF11, BMP2, NGF, PAEP, ARRB2, SMAD2, JUND, WNT5A, TNFSF10, NFKBIL1, MRAS, PDE3B, CD44, SOS1, FASLG, VIM, ATP9A, FOXH1, SERPINB7, RRAS, XPC, CNR1, TFEC, HTR2A, ANGPTL3, RYK, DACH1, HIF1A, RBL2, APOC2, AGER, PTH, GALNT3, MORF4L2, TOP2B, ANGPT1, ACE, WTAP, CDK9, NREP, NFYC, COL7A1, PTCH1, ALDH1A2, TERT, RB1, PRKCZ, PTOV1, GLI2, SPINT1, NRAS, HSF1, BCL3, CCL17, ADAMTS9, IRAK2, TFDP1, HGF, GPR65, GPR4, NOD2, ANGPT2, FOXO4, E2F3, PROK2, CTNNB1, TMEM119, FOXF2, CTSB, RETN, KLF2, PSAP, NDFIP2, POR, BMAL1, CCR4, LIMS1, PLAUR, NR2F2, ATP7A, TRAF7, DYRK1B, BRD2, DDR2, TYMS, TNFRSF9, CCR7, ETV7, SMPD1, ALX3, IL1A, PHLDA1, GTPBP4, SOCS3, NOS3, IL2, WWOX, WNT3A, BAX, WIF1, BRD7, CD200, CD164, GTF2H1, APLN, PURA, EGF, BGLAP, FGF8, ACKR3, FCGR2A, ELL, TXN, MECP2, FURIN, RCOR1, SPI1, APOC3, HSP90AA1, RPS3, MCM7, MLLT3, TBX5, DNAJA4, CXCL2, DYSF, ELANE, LOX, CDK5, GADD45A, NR1I3, RUNX3, SDCBP, SST, RELA, MFGE8, NTN1, ATP2A2, GUSB, SKP2, PLP1, GNAQ, CTSD, PRDM1, WDR5, TFPI2, PRKD1, PDGFRA, KAT2B, VAV1, ING5, HGS, PSIP1, NFIL3, GTF2B, DDIT3, SOX17

Column: pone.0137644.s025.xlsx-Upstream_transcription_factors-Upstream_regulators
Genes (349): PPARA, NLRC5, MEN1, MYOG, CREM, ELK4, RORC, HES6, JUNB, SOX3, KAT5, KLF9, GATA6, ZNF281, HDAC3, TSC22D1, MAF, CDX2, YAP1, NFYC, RXRB, NR0B2, ALX3, RUVBL1, ESR2, RNF2, HES1, ELK3, STAT3, EGR3, MEF2D, MYB, NKX2-3, KAT2B, NFKB1, NR2F6, MYBL2, ATF5, TRIM24, NR1H2, IRF6, ZIC1, HHEX, IKZF3, SMAD2, GTF2H1, GTF2B, HLX, RUNX2, SALL1, SRSF2, HTT, PRDM1, LDB1, HOXA13, FOXH1, E2F2, NFKBIZ, KLF5, CREB1, ELOC, FOS, NCOR2, NR3C1, MECP2, STAT6, FOXO1, TP53, RCOR1, GTF2H4, SPI1, STAT5A, RYBP, ESR1, NR4A2, WWTR1, DACH1, IFI16, NFATC1, RBCK1, GTF2F1, ATF4, UBN1, PURB, CBL, MLX, PRDM2, NEUROG3, MED26, GLI3, HMGB1, RUNX3, RUNX1T1, GRHL2, MTA1, ATF2, TFAP2C, GATA2, NRIP1, SIRT1, SOAT1, GLI1, NKX3-2, ASXL1, NCOA1, PPARGC1A, CUX1, SIN3A, HOXB8, YBX1, AATF, AHR, MYOD1, SREBF2, E2F3, DDX20, BRD7, MXI1, ZNF384, SMAD4, TP73, TLE1, SMARCD3, EHF, HUWE1, SREBF1, SOX6, HOXC6, ETS1, YBX3, THRB, FOXF2, TFDP1, BMAL1, DTX1, GATA5, FOXF1, E4F1, ZBTB16, TARDBP, RARB, ATF3, NFIL3, CDX1, NFE2L2, TEAD4, NFYB, CIITA, SP1, NRL, TAF6, IRF4, SRF, USF1, AFF1, SP3, ZNF202, FOXO4, HDAC4, HOXC8, EP300, LMO4, WTIP, PSMD10, NR1I2, GMNN, ABRA, TFAP2A, GFI1, SOX2, NFKBIL1, CEBPB, HSF1, CSHL1, BHLHA15, ZIC2, MXD1, STAT1, PRRX1, ZBTB14, GTF2IRD1, RXRA, HOXD10, ISL1, POU6F1, KDM5B, PAX5, NFIX, PTTG1, CTNNB1, NFYA, TEF, TAF4B, PPARG, TAF12, TAF9, TCF4, HSF4, SOX17, HDAC9, NCOR1, KMT2A, SUPT16H, SOX1, ERG, SMAD7, NFATC3, MEF2A, GLIS2, CNBP, NFE2L1, NOTCH1, HDAC10, CEBPD, EN1, STAT4, UBTF, FOXC2, FOXG1, RFXAP, RB1, PIAS4, EGR1, TOB1, CEBPA, SMAD1, TBPL1, TWIST1, MESP2, TP63, MED15, ELK1, CTCF, ELF3, NFKBIA, REL, BRCA1, SRY, NAB1, H2AX, MEF2C, NR1I3, PRDM16, PYCARD, KLF4, PPRC1, STAT5B, SMARCD1, NPAT, KLF13, FLI1, HIVEP2, TCF3, TRIM28, NACA, TBP, BCL6B, PGR, KLF15, PURA, GTF2E1, SMAD5, UBE2V1, TRRAP, HMGB2, FHL2, MSX2, RELA, DDIT3, JUND, HNF4A, RFX1, POU2F2, FOXO3, SMARCB1, CBX4, SMAD3, TGIF1, ID1, NR4A3, PAX6, NFATC2, HOXC9, GTF2I, PIAS1, SOX9, IRF1, GLI2, MLXIPL, ETV6, RING1, PAX4, TBX5, E2F5, VAV2, BCL3, MYC, RUVBL2, MYCN, EPAS1, MYBL1, YWHAB, RBL1, LITAF, JDP2, HIF3A, MRTFA, BACH1, ETV7, ELL, EOMES, XBP1, HDAC2, SMARCA4, MNT, ARNT, CBX2, VAV1, HOXA9, NR2F2, BTG2, FOXC1, MECOM, CDKN2A, E2F1, HDAC1, ZNF746, CREB3L1, HOXB3, RELB, GPS2, WT1, VEZF1, PPARD, HIF1A, RXRG, BCL6, TFEC, SERTAD2, KLF2, JUN, ETV5, ZBTB7A, EBF1, TCF7L2, NR4A1, NFKB2, E2F4, TSC22D3
